Paper: PMC11816124
Gene lists read by software from the paper's tables and supplementary files (Rummagene). Names were converted to human gene symbols, whatever the organism studied; row order is not kept.

Column: animals-15-00291.nxml-Table_1-Genes
Genes (8): MOS, GAPDH, CASP3, SIRT1, SOD1, BAX, BMP15, SOD2
